Paper: PMC7232537
Source: Rummagene, which extracts columns of genes from supplementary tables. Genes are given as human symbols even where the study used another organism, and not in the table's order.

Column: fendo-11-00266.nxml--Autophagy-related_molecules_and_modulators
Caption: biogenesis of the autophagosome have been directly related to the molecular mechanisms in SA (**Table 1**)  Examples of autophagy related molecules and modulators affecting unconventional protein secretionULK1-complexATG5ATG16L1ATG7LC3BECN1SEC22BTRIM163-MABafilomycin ARapamycinSpautin 1Starvation
Genes (7): ATG5 BECN1 ATG16L1 MAP1LC3A TRIM16 SEC22B ATG7
